Paper: PMC9174176 (part 1 of 7)
Gene lists read by software from the paper's tables and supplementary files (Rummagene). Names were converted to human gene symbols, whatever the organism studied; row order is not kept.

Column: 41467_2022_30924_MOESM9_ESM.xlsx-Figure_1f-Figure_1f
Genes (10): ALPG, DNMT3L, DPPA3, DPPA5, FGF4, KLF17, KLF5, NLRP7, SUSD2, TFCP2L1

Column: 41467_2022_30924_MOESM9_ESM.xlsx-Figure_3h-Figure_3h
Genes (20): ATF3, CTCF, FOS, FOSL2, GATA2, GATA3, GATA4, GATA6, JUN, JUNB, KLF4, KLF5, POU5F1, SOX15, SOX2, TEAD1, TEAD2, TEAD3, TEAD4, TFAP2C

Column: 41467_2022_30924_MOESM9_ESM.xlsx-Figure_4g-Figure_4g
Genes (53): ABCG2, ANXA1, ANXA3, ANXA8, ANXA8L1, ARHGAP18, ARHGDIB, BHLHE40, CAV1, CDH5, CLDN4, DLX3, DUSP5, ERVFRD-1, ERVW-1, GATA2, GATA3, GPR87, GRHL3, IFI6, ITGB4, ITIH5, KCNN4, KRT18, KRT7, KRT8, KRT80, LIPG, LRP2, LYPD5, MAGEA8, MBNL3, MRGPRX1, MYO7A, MYOF, NECTIN4, NPPB, OLFML1, P2RY6, PAGE4, RIPOR2, S100A16, SFN, SIGLEC6, SLC27A6, SLC40A1, SP6, STS, TMEM52B, TNNT3, TRIM29, TRPV2, VGLL1

Column: 41467_2022_30924_MOESM9_ESM.xlsx-Figure_5g-Figure_5g
Genes (40): ADGRA2, ALDH1A3, APLNR, ARSI, CASP3, CRB2, CSRP1, DMKN, DOK4, FAM174B, FAM184A, FLT1, FOSL2, KCNF1, KCNMA1, LAPTM4B, LIX1, MANEA, MEIS2, MEST, NAALAD2, NCOA4, NID2, NTN1, PERP, PITX1, PRKCE, ROR2, SCUBE3, SLC39A8, STXBP6, TGFB2, TMEM88, TMTC1, TPRG1L, TRPA1, VAMP8, VANGL1, VRTN, ZSWIM5

Column: 41467_2022_30924_MOESM9_ESM.xlsx-Figure_6e-Figure_6e
Genes (39): ABCG2, ACKR2, ALPG, CLDN4, CRIPTO, DNMT3A, DNMT3L, DPPA3, DPPA5, DUSP5, FGF4, FYB1, GATA2, GATA3, GDF3, IFI6, ITGB4, ITIH5, KHDC1L, KLF5, KRT7, KRT80, LIN28B, MRGPRX1, MT1G, NANOG, NLRP2, NLRP7, P2RY6, POU5F1, PRDM14, PTGES, PYGB, RIPOR2, SP6, TFCP2L1, UTF1, VGLL1, XAGE2

Column: 41467_2022_30924_MOESM9_ESM.xlsx-Supplementary_Figure_5b-Supplementary_Figure5b
Genes (6): EGFR, GATA2, GATA3, KRT7, TFAP2C, TP63

Column: 41467_2022_30924_MOESM9_ESM.xlsx-Supplementary_Figure_6a-Supp_Figure6a
Genes (12): ADGRA2, FGFR2, GATA4, GATA6, MYL4, PDGFRB, PITX1, PITX2, POSTN, SCUBE3, SERPINH1, TMEM88

Column: 41467_2022_30924_MOESM3_ESM.xlsx-TimeSeries-cluster-1-Unnamed_0
Caption: fluorescence dynamics through the primed-to-naive process, and subjected them to bulk RNA-seq (Supplementary Data **1**)  Supplementary Data 1
Genes (2191): ABCA3, ABCC1, ABCC4, ABHD17B, ABHD8, ABI2, ABL1, ABLIM1, ACAD8, ACADSB, ACAP1, ACBD4, ACBD6, ACIN1, ACLY, ACO1, ACOT13, ACOT9, ACP1, ACSS3, ACTA1, ACTN3, ACTR2, ACTR3, ADAM15, ADAM22, ADAM23, ADAMTS19, ADAMTS7, ADAR, ADAT1, ADCY1, ADCY2, ADCYAP1R1, ADD2, ADD3, ADGRB2, ADGRL2, ADGRV1, ADH5, ADK, ADM, ADNP, AFDN, AGAP4, AGBL5, AGER, AGPAT5, AHI1, AIDA, AIG1, AIMP2, AK3, AKAP11, AKR1B1, AKT2, ALDH18A1, ALDH1B1, ALDH6A1, ALDH9A1, ALG1, ALG8, ALPK3, ALS2, AMMECR1L, AMPH, ANAPC16, ANGEL2, ANKFY1, ANKIB1, ANKRD10, ANKRD12, ANKRD13B, ANKRD18A, ANKRD26, ANKRD27, ANKRD46, ANKRD50, ANKS1A, ANKS6, ANO10, ANO8, ANO9, ANOS1, ANP32A, ANTXR1, AP1S2, AP3M1, AP3S2, APBA2, APBB2, APH1B, APOA2, APOL2, APP, APPL2, AREL1, ARGLU1, ARHGAP17, ARHGAP35, ARHGAP5, ARHGEF10, ARHGEF10L, ARHGEF19, ARHGEF2, ARHGEF25, ARHGEF4, ARHGEF40, ARHGEF7, ARHGEF9, ARID1A, ARID1B, ARID2, ARID3B, ARID4A, ARID4B, ARL15, ARL3, ARL4A, ARL5B, ARLN, ARMC9, ARMCX1, ARMCX2, ARMCX4, ARMCX5, ARMH4, ARRB2, ARSK, ARVCF, ASAH1, ASAP3, ASB13, ASF1A, ASH1L, ASMTL, ASPM, ATAD2, ATAD2B, ATG10, ATM, ATMIN, ATP1A2, ATP1B2, ATP2A3, ATP2B1, ATP5MC2, ATP6V1C1, ATP8A1, ATR, ATRAID, ATRX, ATXN10, ATXN7L3B, AUTS2, AZI2, B3GALT1, B3GALT5, B3GAT1, B3GNT2, B4GALNT4, B4GALT2, B4GALT6, B4GAT1, BACH1, BAHD1, BAZ2B, BBIP1, BBS4, BBS7, BBX, BCAM, BCAT1, BCKDHA, BCKDHB, BCL9, BCOR, BCR, BDH2, BET1, BEX1, BEX2, BEX3, BEX4, BID, BIRC2, BLOC1S6, BLTP1, BLVRA, BMERB1, BMF, BMP2, BMPR1A, BNIP3L, BPGM, BPHL, BPTF, BRAF, BRD10, BRF1, BRINP1, BROX, BRSK1, BTBD2, BTBD3, BTBD7, BTD, BTN2A2, BUB1B, BUB3, C12orf43, C17orf75, C18orf21, C18orf54, C1GALT1, C1orf21, C1orf54, C20orf96, C21orf58, C2CD2, C2CD5, C4orf46, C6orf120, C7orf25, C8orf44-SGK3, C8orf76, C8orf88, CA11, CA14, CACHD1, CACNA1A, CACNA1H, CACNG7, CADPS2, CAMK2G, CAMKK2, CAMSAP1, CAND1, CAPRIN1, CAPRIN2, CAPZA2, CARD8, CARMIL1, CASD1, CASP2, CASP3, CASP9, CAVIN4, CBARP, CBL, CBLB, CBR1, CBX2, CBX5, CCAR2, CCDC112, CCDC136, CCDC150, CCDC152, CCDC186, CCDC34, CCDC40, CCDC6, CCDC71, CCDC74A, CCDC78, CCDC82, CCDC88A, CCDC88C, CCDC90B, CCDC97, CCKBR, CCL26, CCN2, CCND1, CCNG1, CCNI, CCNJL, CCNYL1, CD24, CD74, CDC14B, CDC16, CDC26, CDC37L1, CDC42BPB, CDC42SE1, CDC73, CDH3, CDIP1, CDK11B, CDK14, CDK17, CDK18, CDK2, CDK2AP1, CDK8, CDK9, CDO1, CDR2L, CDS2, CDYL, CELF2, CELSR2, CELSR3, CENPE, CENPO, CENPQ, CENPU, CEP128, CEP131, CEP170, CEP170B, CEP290, CEP295, CEP350, CEP43, CEP68, CEPT1, CER1, CERK, CERS1, CERS2, CERS6, CFAP68, CGGBP1, CGRRF1, CHAMP1, CHCHD6, CHD2, CHD6, CHD7, CHD8, CHEK1, CHKA, CHML, CHMP7, CHN1, CHRNA5, CHRNB1, CHST10, CHST14, CHST6, CHTOP, CIBAR1, CIPC, CIRSR, CISD2, CIZ1, CKB, CLASP1, CLASP2, CLDN12, CLDN3, CLIC4, CLIP2, CLIP3, CLMP, CLOCK, CLTCL1, CMAS, CNIH2, CNKSR2, CNN2, CNN3, CNOT2, CNOT4, CNP, CNPY2, CNPY3, CNTLN, CNTN1, CNTNAP2, CNTRL, COA1, COA5, COA8, COCH, COG5, COG8, COIL, COL13A1, COL14A1, COL26A1, COL27A1, COL4A6, COL6A1, COL9A1, COL9A2, COMMD7, COPG2, COPRS, COPS5, COTL1, COX16, COX20, CPD, CPE, CPNE7, CPT1C, CPT2, CRABP2, CRBN, CRCP, CREB1, CREBZF, CREG1, CRISPLD1, CRMP1, CRNKL1, CROCC, CRY1, CRYM, CRYZL1, CSNK1G3, CSRP2, CST1, CSTF2T, CTDSP2, CTNNA2, CTNNB1, CTNNBIP1, CTNND1, CTPS2, CTTNBP2, CTTNBP2NL, CUL1, CWC15, CWC22, CWF19L2, CXCL12, CXCR4, CYB561A3, CYB5A, CYB5R2, CYP26A1, CYP2R1, CYYR1, CZIB, DAAM1, DAB1, DAPK1, DBI, DBNDD1, DBNDD2, DCAF11, DCAF15, DCAF5, DCAF8, DCBLD2, DCLK1, DCP1B, DCTN6, DCUN1D5, DDAH1, DDB1, DDB2, DDR1, DDX1, DDX17, DDX39B, DDX50, DDX52, DEAF1, DEK, DENND10, DENND11, DENND1A, DEPDC1B, DERL1, DGCR8, DGKD, DGUOK, DHCR24, DHFR, DHRS12, DHRS3, DHX40, DHX57, DHX8, DICER1, DIDO1, DIPK2A, DIRAS1, DIXDC1, DLG4, DMKN, DMTF1, DNAAF10, DNAJB14, DNAJB5, DNAJC10, DNAJC18, DNAJC24, DNAJC25-GNG10, DNM1, DNMT1, DNMT3B, DOCK7, DOLK, DOLPP1, DOP1A, DPP10, DPP7, DPY19L3, DPY19L4, DPYSL2, DPYSL3, DSE, DSG2, DST, DTD2, DTNA, DTWD1, DTX2, DTX3, DUSP11, DUSP22, DUSP6, DUT, DYNC1H1, DYNC2I1, DYRK2, DZIP1, DZIP3, E2F3, E2F5, EBAG9, ECHS1, ECI2, EDIL3, EDNRB, EDRF1, EED, EEF1A2, EEF2KMT, EFL1, EFNA3, EFS, EGLN1, EGLN3, EGR1, EHBP1, EHMT2, EI24, EID1, EID2, EIF1B, EIF2AK1, EIF2AK2, EIF4G3, EIF5, ELAPOR2, ELAVL1, ELL2, ELMOD2, ELOVL4, ELP1, ELP2, ELP6, EMB, EMC9, EME2, EML4, EMSY, ENAH, ENHO, ENO3, ENPP1, EOMES, EPB41, EPB41L2, EPB41L3, EPC2, EPHA1, EPHA2, EPHB4, EPHB6, EPHX1, ERBB2, ERG28, ERGIC2, ERLIN2, ERMP1, ERRFI1, ERVMER34-1, ESD, ESPN, ESYT1, ETAA1, ETFA, ETFDH, ETNK1, ETS2, ETV1, ETV4, EXD2, EXOC2, EXOC4, EXOC6B, EXOG, EXOSC1, EXTL2, EXTL3, EYA3, EZH1, F2R, FADD, FADS1, FAHD2B, FAM110A, FAM111A, FAM111B, FAM117A, FAM124A, FAM131B, FAM135A, FAM13A, FAM149B1, FAM161A, FAM171A1, FAM171A2, FAM174B, FAM20A, FAM20C, FAM217B, FAM219B, FAM234B, FAM241B, FAM3C, FAM53C, FANCC, FANCF, FANCL, FAR2, FARP1, FARP2, FAT1, FBF1, FBLIM1, FBLN2, FBN3, FBXL19, FBXL5, FBXO10, FBXO11, FBXO17, FBXO3, FBXO30, FBXO41, FBXW4, FBXW8, FCHSD1, FERMT2, FEZ1, FEZF1, FGD1, FGD6, FGF11, FGF17, FGF2, FGF8, FGFBP3, FGFR1, FGFR1OP2, FGFRL1, FHL1, FHL2, FHOD1, FIG4, FIGNL2, FIRRM, FIZ1, FKBP1B, FKBP8, FKRP, FKTN, FLT1, FNBP1, FNBP1L, FOXA2, FOXD3, FOXJ3, FOXO1, FOXO3B, FOXO4, FPGS, FRA10AC1, FRAS1, FREM2, FRS2, FSBP, FSD1, FTH1, FUBP1, FYN, FZD3, FZD7, GAA, GABBR1, GABRA5, GABRB3, GALC, GALNT1, GALNT12, GALNT17, GALNT7, GAREM2, GARNL3, GARRE1, GAS2L3, GATAD1, GATAD2B, GATC, GATM, GCA, GCC1, GCC2, GDAP1, GDF1, GDF11, GDI2, GEMIN8, GET1, GFOD2, GFPT2, GGPS1, GJA1, GJC1, GLB1L3, GLCE, GLG1, GLI1, GLI2, GLI3, GLUL, GNAO1, GNAQ, GNB4, GNB5, GNG10, GNG4, GNL3L, GNPAT, GORAB, GORASP2, GPALPP1, GPAM, GPATCH2L, GPATCH3, GPC2, GPC3, GPC4, GPM6B, GPR137B, GPR143, GPR176, GPR21, GPRIN2, GPSM2, GPX7, GRAMD1B, GRB10, GRB14, GREB1, GRHL2, GRID2, GRIK5, GRIPAP1, GRPR, GSDMB, GSDMD, GSPT2, GSR, GSTZ1, GTF2I, GTF2IRD1, GULP1, GYG2, H2AZ1, H3-3A, H3-3B, HACD1, HACD3, HADHA, HAPLN3, HAS2, HAS3, HBP1, HDAC7, HDGF, HDGFL2, HDGFL3, HDHD2, HEBP1, HEPH, HERC1, HERC2, HERC4, HES3, HIF1A, HIF1AN, HIF3A, HIKESHI, HILPDA, HIP1, HIPK1, HIPK2, HIRA, HIVEP1, HK1, HLA-A, HLA-B, HLA-C, HLA-DOA, HLA-DQB1, HMG20A, HMGA2, HMGB1, HMGN3, HMGN5, HNRNPH2, HNRNPLL, HOMER3, HPN, HPS3, HS2ST1, HSBP1, HSCB, HSD17B4, HSDL1, HSDL2, HSF2, HSPA13, HSPBP1, HTR1D, HYCC1, ICA1, ID1, ID2, ID3, ID4, IDO1, IFNAR2, IFT140, IFT25, IFT46, IFT54, IFT80, IFT81, IFTAP, IGF1R, IGF2BP1, IGF2BP3, IGFBP4, IGFBPL1, IGLON5, IGSF8, IGSF9, IKBKB, IL17RD, INAFM2, INAVA, ING5, INO80C, INTS3, INTS6, INTU, IPO8, IPO9, IQGAP1, IQSEC2, IRF2BPL, IRS1, IRS2, ITGA6, ITGA7, ITGAE, ITPK1, IVD, IVNS1ABP, JADE1, JARID2, JKAMP, JMJD1C, JPH1, JPH4, KANK1, KANK2, KANSL1, KANSL1L, KATNAL2, KATNBL1, KBTBD2, KBTBD7, KCMF1, KCNG1, KCNK1, KCNN2, KCNS3, KCTD14, KCTD15, KCTD6, KDR, KEAP1, KHDC4, KHDRBS1, KHDRBS3, KIAA0319L, KIAA0753, KIAA1143, KIAA1549, KIAA1586, KIDINS220, KIF13A, KIF14, KIF1A, KIF1B, KIF21B, KIF26A, KIF3A, KIF5A, KIF5B, KIF5C, KIF7, KIZ, KLC1, KLHL23, KLHL5, KLHL7, KMT2A, KMT2E, KMT5B, KPNA4, KRABD5, KRCC1, KRI1, KRT10, KRT7, KYAT1, L1TD1, L3HYPDH, LAMA1, LANCL1, LARGE1, LARP7, LATS1, LBH, LCK, LCN9, LDAH, LDB2, LDLRAD3, LEFTY1, LGALSL, LHFPL2, LHFPL4, LIFR, LIMD2, LIMK1, LITAF, LMAN1, LMBRD1, LOC389831, LOXL3, LPAR3, LPAR4, LPP, LRCH3, LRFN4, LRP3, LRP5, LRRC14, LRRC20, LRRC42, LRRC45, LRRC49, LRRC61, LRRC8A, LRRC8B, LRRN1, LSM14B, LSM8, LTAP1, LTBP1, LUC7L3, LUZP1, LYRM1, LYSET, LZTS2, LZTS3, MACC1, MACF1, MACIR, MACROH2A2, MAD2L2, MADD, MAGEB17, MAGED4, MAGED4B, MAGEF1, MAGI1, MAGI2, MAGI3, MAL2, MANEA, MAP2K4, MAP2K5, MAP2K6, MAP3K10, MAP3K3, MAP4K5, MAP7, MAP7D3, MAPDA, MAPK6, MAPK8, MAPK8IP1, MAPKAPK3, MAPRE2, MARCHF6, MARCHF7, MARCKSL1, MARK1, MARK3, MARK4, MAST1, MB21D2, MBIP, MBOAT7, MBTD1, MCAM, MCF2L, MCFD2, MCU, MED14, MED21, MED6, MEGF10, MEGF6, METTL18, METTL22, METTL23, METTL25B, METTL3, METTL6, METTL8, METTL9, MEX3A, MEX3C, MEX3D, MFAP2, MFF, MFGE8, MFHAS1, MGAT5, MGST1, MIA2, MIB1, MICAL1, MID1, MIER1, MINPP1, MIOS, MIS12, MIXL1, MKLN1, MKNK2, MLEC, MLF1, MMADHC, MMD, MMP24, MMP25, MMUT, MOAP1, MOB4, MORC2, MORF4L2, MOSMO, MPDU1, MPND, MREG, MRPL28, MRPS14, MRPS6, MRTFB, MSANTD2, MSANTD3, MSI1, MSI2, MSL2, MSRB1, MTA1, MTA2, MTIF3, MTMR14, MTMR2, MXI1, MYC, MYEF2, MYH10, MYH14, MYL6B, MYL7, MYLK, MYO15B, NAA30, NAA40, NAB1, NAB2, NABP2, NADK2, NALF2, NAP1L2, NAP1L3, NAV1, NAV2, NBDY, NBEA, NBPF1, NCKAP1, NCOA2, NDRG2, NECAB1, NECTIN1, NECTIN3, NEDD4L, NEK3, NEK8, NEK9, NELL2, NEO1, NES, NET1, NEU3, NFASC, NFATC4, NFYA, NGLY1, NGRN, NID1, NINJ1, NIPBL, NIPSNAP1, NKAIN1, NKAPD1, NKTR, NKX1-2, NLGN2, NLGN3, NLGN4X, NLGN4Y, NLK, NLRX1, NME3, NME4, NME7, NMT1, NMU, NOTCH1, NOTCH3, NOVA2, NPPB, NPTX2, NPY1R, NR6A1, NRARP, NRAS, NRM, NRXN1, NSD3, NSG1, NSMF, NSUN6, NT5C3B, NT5DC2, NTAN1, NTAQ1, NTM, NTPCR, NTS, NUB1, NUCKS1, NUDT10, NUDT11, NUDT14, NUDT3, NUDT7, NUMA1, NUP210, OAZ2, OBI1, OBSCN, OCIAD2, ODF2L, ODR4, OGG1, OGT, OLFM1, OLFM2, OPN3, ORC3, ORMDL1, ORMDL3, OSBPL1A, OSBPL9, OSER1, OSTC, OTX2, OXCT1, OXR1, P3H2, P4HA1, PABPN1, PACRGL, PACS2, PAFAH1B2, PAGR1, PAIP2, PAK1, PALM2AKAP2, PALM3, PANK1, PANK2, PANX1, PARK7, PARP4, PATZ1, PAWR, PBDC1, PBX1, PBX2, PC, PCBP2, PCDH18, PCDHB2, PCGF3, PCLAF, PCMTD1, PCNT, PCNX1, PCNX2, PCNX4, PCSK9, PCTP, PDCD2, PDE5A, PDE7A, PDE9A, PDIA3, PDK1, PDS5B, PDZD4, PEAK1, PEX10, PEX13, PEX2, PFKFB3, PFKM, PFN2, PGAP1, PGAP2, PGAP3, PGAP4, PGM1, PGRMC1, PGS1, PHACTR2, PHACTR4, PHC1, PHF1, PHF10, PHF13, PHF14, PHF21B, PHF23, PHGDH, PHLDA1, PHLDB1, PHLPP1, PHOSPHO2, PHOSPHO2-KLHL23, PHYH, PI4K2A, PIAS3, PIBF1, PIGC, PIGF, PIGK, PIGN, PIGU, PIK3C3, PIMREG, PIN4, PIP4K2B, PIP4P2, PIPOX, PJA1, PKD2, PKN1, PKN3, PKNOX1, PKP4, PLA2G12A, PLAAT5, PLAG1, PLAGL2, PLCB4, PLCG1, PLCH1, PLEKHA1, PLEKHA5, PLEKHG2, PLEKHG4B, PLEKHO1, PLEKHO2, PLP1, PLPBP, PLPP3, PLPPR3, PLRG1, PLS1, PLXNB1, PMAIP1, PMEL, PMF1, PMF1-BGLAP, PNPLA3, PNPLA6, POC1A, PODXL, PODXL2, POGK, POGLUT1, POGLUT2, POGLUT3, POGZ, POLE3, POLI, POLR2C, POLR3A, POLR3D, POLR3G, POMGNT2, POMP, POMT1, POP5, POR, POT1, PPFIA4, PPFIBP2, PPL, PPM1H, PPM1J, PPME1, PPP1R10, PPP1R12A, PPP1R1A, PPP1R1B, PPP1R9A, PPP2CB, PPP2R1B, PPP2R2A, PPP2R2B, PPP2R3A, PPP2R3B, PPP2R5C, PPP4R1, PPP6C, PPT1, PRAG1, PRCP, PRDM5, PRDX6, PREP, PREPL, PREX2, PRKACB, PRKAR1A, PRKAR1B, PRKAR2B, PRKD2, PRKD3, PRKRA, PRKRIP1, PRMT6, PROCA1, PRPF40B, PRR12, PRR3, PRR36, PRRT2, PRUNE1, PRXL2A, PRXL2B, PSD3, PSIP1, PSMA2, PSMB4, PSMB8, PSMC2, PSMD1, PSMD11, PSME1, PTBP2, PTCH1, PTER, PTGIS, PTGR2, PTK2, PTN, PTPA, PTPN13, PTPN14, PTPN4, PTPRA, PTPRG, PTPRS, PTPRZ1, PTRHD1, PURB, PWP1, PXYLP1, PYGO2, PYURF, QKI, QSER1, QSOX2, R3HDM1, RAB10, RAB13, RAB17, RAB23, RAB28, RAB2B, RAB34, RAB3GAP2, RAB8B, RABEP1, RABGAP1, RABGAP1L, RABGEF1, RAC1, RAC3, RAE1, RAI14, RALGAPA2, RAMP2, RANBP3, RANBP6, RAP2A, RAPGEF2, RAPGEFL1, RARG, RARRES2, RARS2, RASA3, RASAL2, RASL10B, RASL11B, RASSF8, RAVER1, RAVER2, RBAK, RBBP8, RBFOX3, RBL2, RBM10, RBM15B, RBM4, RBPMS, RCAN3, RCOR2, RDH14, RDX, RECK, RECQL, REEP2, REEP3, RELCH, REPIN1, REXO2, RFX5, RFX7, RGL2, RGMA, RGMB, RGS2, RHBDD1, RHBDD3, RHBDL3, RHEB, RHOBTB3, RHOQ, RHOT1, RHPN1, RIC1, RIC8B, RIMS2, RIMS3, RIMS4, RIT1, RMDN1, RMI2, RNASEH2B, RND2, RNF122, RNF13, RNF139, RNF146, RNF170, RNF20, RNF213, RNF26, RNF5, RO60, ROBO1, ROCK1, ROR1, RSF1, RSU1, RTF1, RTKN2, RTL6, RTN3, RTN4IP1, RTN4R, RTRAF, RWDD3, RXRA, S100A16, S100PBP, S1PR3, SACM1L, SACS, SALL1, SALL2, SALL3, SAP30, SAT2, SATB1, SBF2, SBK1, SC5D, SCAF11, SCAI, SCAP, SCCPDH, SCFD1, SCG3, SCG5, SCLT1, SCLY, SCOC, SCPEP1, SCRN2, SDC1, SDHAF2, SDHAF4, SEC11A, SEC14L1, SEC22C, SEC23IP, SEC61A2, SECISBP2L, SEL1L3, SELENOH, SEM1, SEMA3A, SEMA3F, SEMA4A, SEMA5B, SEMA6B, SENP1, SENP6, SEPHS1, SEPTIN10, SEPTIN2, SEPTIN3, SERF1A, SERF1B, SERGEF, SERINC2, SERPINE2, SERPING1, SETD1A, SETD4, SETD5, SETMAR, SF3B1, SFI1, SFRP1, SFRP2, SFXN1, SGCB, SGK3, SGO2, SH2B2, SH3BGRL, SH3BP5L, SH3D19, SH3GL3, SH3KBP1, SH3YL1, SHANK2, SHF, SHFL, SHISA2, SHISA9, SHISAL2B, SHOC2, SIGMAR1, SIK2, SIK3, SIN3B, SIRAL1, SIRT3, SIRT5, SIVA1, SIX5, SKA2, SKIC3, SLAIN1, SLC16A1, SLC16A2, SLC16A9, SLC18B1, SLC19A1, SLC19A2, SLC20A2, SLC22A17, SLC22A23, SLC25A13, SLC25A24, SLC25A27, SLC25A40, SLC27A3, SLC29A3, SLC2A3, SLC30A1, SLC30A9, SLC35B4, SLC35E2B, SLC35H1, SLC36A4, SLC37A1, SLC38A1, SLC38A2, SLC38A5, SLC39A6, SLC39A8, SLC41A1, SLC43A3, SLC50A1, SLC5A3, SLC6A15, SLC7A1, SLC7A2, SLC7A3, SLC7A8, SLFN13, SMAD1, SMAD2, SMAD4, SMAGP, SMARCAL1, SMARCB1, SMARCC2, SMARCD1, SMARCE1, SMC3, SMCO4, SMG7, SMIM14, SMIM19, SMIM20, SMIM30, SMIM7, SMO, SMPDL3B, SMS, SMURF2, SMYD3, SNAP47, SNN, SNRPN, SNTG2, SNX13, SNX30, SNX33, SOCS2, SOCS6, SON, SORD, SORL1, SOS2, SOX11, SOX12, SOX17, SPAG16, SPART, SPATA13, SPATA24, SPATC1L, SPCS2, SPCS3, SPECC1, SPG11, SPG21, SPHK2, SPIN3, SPMIP5, SPOUT1, SPRED1, SPRY1, SPRY2, SPRY4, SPTBN1, SRD5A3, SREK1IP1, SRI, SRP54, SRP9, SRRM3, SRSF11, SRXN1, SS18, SS18L2, SSBP3, SSC4D, SSR1, ST6GALNAC4, ST6GALNAC6, STAM, STARD10, STARD3, STARD3NL, STAT1, STAT5B, STC1, STEAP2, STEAP3, STK17A, STK26, STK3, STK32C, STK36, STMP1, STPG1, STRADA, STT3B, STX16, STX6, STYXL1, SUMF1, SUPT20H, SUV39H1, SUV39H2, SV2A, SVBP, SVIL, SYN3, SYNCRIP, SYNGAP1, SYNGR1, SYNJ2BP, SYNRG, SYT1, SYT13, SYT6, TAB2, TACC2, TADA3, TAF9, TAF9B, TAFA5, TAGLN, TANK, TARBP1, TATDN1, TBC1D16, TBC1D4, TBL1X, TBPL1, TCAIM, TCEAL2, TCEAL3, TCEAL4, TCEAL8, TCF12, TCF3, TCF4, TCF7L1, TCF7L2, TCN2, TCP11L1, TDG, TDRP, TEAD2, TEAD3, TEDC2, TERF1, TET3, TEX10, TFDP2, TFE3, TGFBR1, TGFBRAP1, TGIF2, THADA, THAP5, THBS4, THOC1, THTPA, THUMPD2, THY1, THYN1, TIA1, TIAL1, TIMM10B, TJP1, TKFC, TLCD3A, TLCD3B, TLE1, TLE4, TLE5, TLK1, TM2D2, TM2D3, TM7SF2, TM9SF2, TMBIM4, TMBIM6, TMED8, TMEFF1, TMEM106B, TMEM116, TMEM123, TMEM125, TMEM126A, TMEM132B, TMEM138, TMEM158, TMEM165, TMEM167A, TMEM177, TMEM200A, TMEM203, TMEM216, TMEM218, TMEM230, TMEM237, TMEM243, TMEM245, TMEM250, TMEM256, TMEM260, TMEM39B, TMEM44, TMEM47, TMEM50A, TMEM59, TMEM60, TMEM64, TMEM9, TMSB15A, TMSB4X, TMTC3, TMX3, TNC, TNFAIP8, TNKS, TNKS2, TNPO2, TNRC6A, TNRC6B, TOE1, TOM1L1, TOMM34, TOP2B, TOR1A, TOR1AIP1, TOX, TOX3, TP53, TP53BP1, TP53BP2, TP53I11, TP53RK, TPBG, TPGS2, TPM2, TPMT, TPRKB, TRA2A, TRAF5, TRAM1, TRAPPC2B, TRAPPC6A, TRDMT1, TRERF1, TRIB1, TRIB2, TRIM2, TRIM21, TRIM24, TRIM27, TRIM4, TRIM44, TRIM45, TRIM46, TRIQK, TRMT44, TRMT5, TRNP1, TRPC1, TRPC4, TSC1, TSLIG3A, TSN, TSPAN12, TSPAN17, TSPAN2, TSPAN31, TSPAN33, TSPAN6, TSPYL2, TST, TTC17, TTC23, TTC38, TTC39C, TTF1, TTI2, TTL, TTYH1, TUB, TUBA4A, TUBB, TUBB2B, TUBD1, TUG1, TUNAR, TUSC3, TUT4, TWSG1, TXNDC16, TXNDC5, TYRO3, TYW2, UBA3, UBE2D1, UBE2D3, UBE2E1, UBE2E2, UBE2H, UBE2K, UBE2L6, UBE2N, UBE2V1, UBE3A, UBE4B, UBLCP1, UBP1, UBR4, UBR5, UBXN2A, UBXN7, UCHL1, UCK1, UCK2, UFSP2, UGDH, UGGT2, UGT3A2, UGT8, UHRF2, UNC119B, UNC13A, UNC50, UNC5B, UNC5D, UNC93B1, UNK, UNKL, UPF2, UPRT, URGCP, USO1, USP11, USP12, USP22, USP24, USP34, USP44, USP46, USP49, USP6NL, USP9X, USP9Y, USPL1, UTRN, UTY, UVSSA, UXS1, VAMP1, VANGL1, VANGL2, VAPB, VARS2, VASH2, VASP, VAT1L, VCAN, VCF1, VCL, VEGFA, VEZF1, VEZT, VIRMA, VKORC1L1, VLDLR, VOPP1, VPS13A, VPS26C, VRTN, VSIG10L, VSNL1, VWA5A, VWDE, WASF1, WASF3, WASHC5, WDCP, WDFY1, WDFY2, WDFY3, WDR18, WDR19, WDR20, WDR26, WDR27, WDR35, WDR48, WDR54, WDR86, WFDC2, WFS1, WSCD1, WTAP, WWC1, WWC3, WWOX, WWP2, XKR6, XPR1, XRCC1, XRCC3, XYLT1, YAE1, YAP1, YBX1, YIPF1, YIPF6, YLPM1, YPEL4, YTHDF3, YWHAB, YWHAG, YWHAQ, YWHAZ, ZBED4, ZBED5, ZBTB1, ZBTB12, ZBTB3, ZBTB34, ZBTB46, ZBTB5, ZBTB7A, ZBTB9, ZC2HC1A, ZC3H7A, ZC3HC1, ZC4H2, ZCCHC14, ZCCHC17, ZCCHC3, ZDHHC13, ZDHHC17, ZDHHC2, ZDHHC22, ZDHHC6, ZFAND5, ZFHX2, ZFP36L2, ZFP41, ZFP62, ZFP90, ZFP91, ZFR, ZFR2, ZFTA, ZHX2, ZIC2, ZIC3, ZIC5, ZIK1, ZKSCAN1, ZKSCAN8, ZMYM2, ZMYM3, ZNF124, ZNF133, ZNF134, ZNF140, ZNF154, ZNF18, ZNF189, ZNF197, ZNF202, ZNF207, ZNF211, ZNF212, ZNF219, ZNF22, ZNF226, ZNF227, ZNF24, ZNF251, ZNF266, ZNF280D, ZNF281, ZNF282, ZNF286A, ZNF292, ZNF302, ZNF32, ZNF322, ZNF334, ZNF33B, ZNF358, ZNF417, ZNF418, ZNF423, ZNF426, ZNF444, ZNF45, ZNF462, ZNF48, ZNF512, ZNF512B, ZNF519, ZNF532, ZNF544, ZNF561, ZNF592, ZNF606, ZNF609, ZNF618, ZNF620, ZNF621, ZNF627, ZNF629, ZNF644, ZNF652, ZNF660-ZNF197, ZNF672, ZNF687, ZNF69, ZNF691, ZNF692, ZNF711, ZNF74, ZNF740, ZNF775, ZNF785, ZNF787, ZNF821, ZNG1A, ZNRF1, ZRANB2, ZRSR2, ZSCAN2, ZSCAN29, ZSCAN30, ZSCAN9, ZSWIM4, ZSWIM9
